Gene lists read by software from the paper's tables and supplementary files (Rummagene). Names were converted to human gene symbols, whatever the organism studied; row order is not kept.

Genes (19): HIF1A, CBS, NOX4, TF, ALOX12, CAV1, SOCS1, PML, TMED7, HELLS, TP63, CDKN2A, FTH1, FADS2, CA9, PGD, ALOXE3, TNFAIP3, DUOX1
Column: Table_2.xlsx-Sheet1-p-value
Caption: the gene expressions have statistical correlations and the detailed results were shown in the **Supplementary Table 2**  Correlations of expressions between each two genes of the 18 selected ferroptosis related genes  Click here for additional data file

Genes (73): PEBP1, ACSL4, ATG5, TP53, ANO6, PRKAA2, HRAS, NOX3, EGLN2, YY1AP1, MAPK3, NCOA4, DNAJB6, RPL8, CDO1, KEAP1, ATG7, IDH1, IREB2, ALOX12, TNFAIP3, PRKAA1, KRAS, ALOX12B, CYBB, SAT1, ACSF2, ATM, MIOX, IFNG, ABCC1, CARS1, LONP1, VDAC2, LPCAT3, PHKG2, PGD, ACVR1B, ALOX15B, EMC2, NRAS, ALOX5, DUOX2, FBXW7, ALOX15, CHAC1, DPP4, HMGB1, EGFR, ALOXE3, NOX4, G6PD, HMOX1, ATF3, CS, BAP1, ELAVL1, MYB, SOCS1, SLC1A5, ZEB1, TGFBR1, MTDH, TF, CDKN2A, GOT1, NOX1, NOX5, BECN1, ATP5MC3, MAPK1, DUOX1, PANX1
Column: Table_1.xlsx-Sheet1-Table_S1_Gene_list_of_ferroptosis_related_genes
Caption: and Bao, 20203 that includes 98 ferroptosis driver genes and 94 ferroptosis suppressor genes (**Supplementary Table 1**)  A list of ferroptosis related genes from the FerrDb database  Click here for additional data file

Genes (74): ALOX15, TF, PEBP1, LONP1, DNAJB6, ATG5, ATF3, DUOX2, EGFR, MAPK1, ANO6, ZEB1, PANX1, LPCAT3, SLC1A5, IFNG, FBXW7, PGD, RPL8, PHKG2, PRKAA1, ALOXE3, NOX3, IDH1, CDO1, ATP5MC3, ABCC1, DPP4, HRAS, CYBB, EGLN2, NRAS, EMC2, BAP1, VDAC2, HMGB1, YY1AP1, ALOX5, ELAVL1, PRKAA2, CHAC1, NCOA4, MTDH, MIOX, ALOX12, ALOX12B, KRAS, ACSF2, BECN1, TAFAZZIN, IREB2, G6PD, SOCS1, GOT1, ACSL4, CS, KEAP1, NOX1, ATG7, CARS1, TNFAIP3, NOX5, SAT1, NOX4, MAPK3, MYB, ACVR1B, CDKN2A, DUOX1, HMOX1, ATM, ALOX15B, TP53, TGFBR1
Column: Table_1.xlsx-Sheet1-Unnamed_2

Genes (55): GCH1, MUC1, SESN2, SRC, PML, CHMP5, SLC40A1, HELLS, NFS1, NQO1, HIF1A, HMOX1, TMBIM4, NF2, HSPB1, AKR1C3, SCD, ZFP36, HSPA5, CD44, AIFM2, CHMP6, LAMP2, RB1, AKR1C1, AKR1C2, CISD2, FTH1, PROM2, TP53, MT1G, FADS2, ATF4, ISCU, PRDX6, CISD1, HSF1, FH, SLC7A11, ACSL3, CDKN1A, CA9, OTUB1, SQSTM1, BRD4, TP63, GPX4, STAT3, PLIN2, CAV1, JUN, NFE2L2, CBS, VDAC2, BMAL1
Column: Table_1.xlsx-Sheet1-Unnamed_3; Table_1.xlsx-Sheet1-Unnamed_5

Genes (10): TNFAIP3, NOX4, CAV1, HELLS, SOCS1, HIF1A, CA9, TP63, PML, CDKN2A
Column: Table_3.xlsx-Sheet1-Node1; Table_3.xlsx-Sheet1-Node2
Caption: PPI network, and the gene annotations and scores are listed in Figure 1D and **Supplementary Table 3**  Annotation of ferroptosis-related differentially expressed proteins and their co-expression scores (STRING analysis)  Click here for additional data file

Paper: PMC8437260
